Gene lists read by software from the paper's tables and supplementary files (Rummagene). Names were converted to human gene symbols, whatever the organism studied; row order is not kept.

Genes (9): MYOZ3, LRP4, WNT3, LRP5, WNT10A, DKK1, SOST, WNT10B, WNT7A
Column: v1.xml-Table_2-Gene

Paper: PMC4000238
